Paper: PMC10543353
Source: Rummagene, which extracts columns of genes from supplementary tables. Genes are given as human symbols even where the study used another organism, and not in the table's order.

Column: KHVI_19_2256904.nxml--Targeted_antigen
Caption: pembrolizumab (NCT02665650), or for BCMA+ relapsed or refractory multiple myeloma (known as RO7297089, NCT04434469) (**Table 2**)  Overview of clinical current trials of bi- and tri-specific NK cell engagerCD30NCT01221571NCT04101331NCT02321592EGFRBCMACD33HER2
Genes (5): CD33 ERBB2 EGFR TNFRSF8 TNFRSF17
